Source: Rummagene, which extracts columns of genes from supplementary tables. Genes are given as human symbols even where the study used another organism, and not in the table's order.

Genes (26): FCGR2A, TNFAIP3, CCL21, CD28, PTPN22, AFF3, PRKCQ, TRAF6, KIF5A, TAGAP, BLK, SPRED2, IL2RA, CCR6, IRF5, PTPRC, REL, RBPJ, CD40, MACIR, PRDM1, CTLA4, IL2RB, STAT4, TNFRSF14, PXK
Column: art0066-0024.nxml--Gene
Caption: and with additional evidence of association in other studies were selected for validation analysis (**Table 2**)  Candidate rheumatoid arthritis (RA) susceptibility loci previously associated with other autoimmune diseases and showing suggestive evidence of association with RA in the expanded UK RA GWAS*OR (95% CI)‡RASNX10CXCR5YAF2CNTAP4CDC37GATSL3

Genes (5): YAF2, CXCR5, CDC37, CASTOR1, SNX10
Column: art0066-0024.nxml--Locus

Paper: PMC4285161
